Source: Rummagene, which extracts columns of genes from supplementary tables. Genes are given as human symbols even where the study used another organism, and not in the table's order.

Genes (129): H2BC3 LILRB3 RANBP3L KCNJ3 SLC2A12 A2M CDH15 ZNF76 PTGIR PROCA1 PCDHAC1 TRMO MAPK8IP3 KLHDC8A GRM1 DPP7 XTBD1 AGR3 DMAC1 LTBP4 PDLIM5 NOL4L SLC7A1 PHLDB2 GRIA3 ABCA1 MRGPRX3 ZBED11 SRRM2 CFAP43 TRIM54 PEX39 STARD10 H2AC25 RAB26 GAL3ST2 TMPRSS2 ZNF836 RHBDL3 LEKR1 CD99L2 C11orf71 RGS11 MIB2 VPS13B ABLIM2 NPPC CRH SYT12 TFDP1 ARHGEF12 CD79B KCNK12 ZNF821 H3C2 FAM13C FCMR ANKRD9 TRAK1 RS1 CDH16 NSMCE4A IFNAR1 PNCK TMEM144 EBF3 ZNF518B COL13A1 TRIML2 ZNF551 ADAMTSL1 DENND10 CD44 NPRL3 CDC25C H2BC21 ARK2C ABI3BP COX18 H1-1 SNCG RUBCN TRADD PRDM16 NCOR1 IRAG2 CNR1 MTTP CNIH3 FAM3D JAKMIP3 PTH2R FGF7 IL1RAP C20orf96 BHLHE23 PAQR8 LAT2 CHD6 ZPLD1 BICD1 VWA5A MAOB SQSTM1 FEZF2 CLEC11A RIN2 TCF3 C22orf39 SH3YL1 SIGLEC9 RFX4 OR4D1 LPIN3 CACNA1G MVB12B OPN5 NCKIPSD SERF2 MYO7A SLC17A9 SH3GLB2 FAM187B ZNF831 IFNA2 ERF PHLDA1 PIP4K2B TOB2
Column: supp_051573.115_Table_S1.xlsx-Sheet1-Affy_Gene_Symbol
Caption: Supplemental Material

Genes (152): ARK2C BHLHE23 PHLDB2 ABI3BP SH3GLB2 MVB12B CD99L2 VPS13B RHNO1 IMMT PBX1 TJP2 FGF7 A2M SYT12 SQSTM1 PRDM16 XPO1 FCMR STARD10 ABLIM2 UGT1A6 LAT2 SH3YL1 MIB2 CFAP43 H1-1 TCF3 STK35 ZNF76 MRGPRX3 H2BC3 H2BC21 IRAG2 CACNA1G RFX4 PHLDA1 ARHGEF12 SRRM2 LPIN3 ANKRD9 KCNK12 PAQR8 ADAMTSL1 GABPB2 PDGFA CLEC11A TRADD OR4D1 NCOR1 PAXBP1 RHBDD1 PTH2R USP33 SLC7A1 C10orf95 KCNIP4 FAM3D MYO7A GRM1 TFDP1 PTGIR TRIM54 CNR1 NSMCE4A CD79B CD44 NPPC GAL3ST2 GCNT2 PAX8 ARPC5L DMAC1 CHRNA10 PROCA1 MTTP HEG1 CDC25C ARHGEF28 TRMO PDLIM5 CDH16 RBFOX1 IFNA2 COL13A1 KCNJ3 SERF2 ABCA1 ZNF551 H3C2 ZNF831 DENND10 MAPK8IP3 RGS11 PRDM5 CHD6 SIGLEC9 STBD1 OPN5 AGR3 NOL4L CAPZA1 ADORA2A PNCK LTBP4 ERF TMEM144 RANBP3L EBF3 TRAK1 EIF2AK3 VWA5A NPRL3 PCDHAC1 SNCG PACSIN2 CDH15 ZPLD1 BICD1 PIP4K2B NSMCE2 DPP7 C11orf71 EPHA5 CCND2 SLC2A12 EHMT2 CRH PTK2 FAM13C LRP4 IDH3A CNIH3 GRIA3 H4C14 JAKMIP3 HMGB2 FEZF2 RAB26 ELF4 H2AC25 NCKIPSD C20orf96 GATA6 RUBCN SLC17A9 RIN2 IL1RAP TOB2 MAOB TMPRSS2 RS1
Column: supp_051573.115_Table_S1.xlsx-Sheet1-Gene_Symbol
Caption: Supplemental Material

Paper: PMC4478349
